Paper: PMC13711608
Gene lists read by software from the paper's tables and supplementary files (Rummagene). Names were converted to human gene symbols, whatever the organism studied; row order is not kept.

Column: jitc-14-10-s001.pdf-0-Antibody
Genes (14): CD8A MME HAVCR2 CD5 CD19 CD34 CD33 CD83 CD22 SELL PTPRC CCR7 CD4 ENTPD1
